Gene lists read by software from the paper's tables and supplementary files (Rummagene). Names were converted to human gene symbols, whatever the organism studied; row order is not kept.

Genes (387): A2M, ABCA5, ACKR3, ACOX2, ACSL1, ACVR1, ADAMDEC1, ADCY8, ADM, AGTR2, AKT3, ALDOC, ALG13, ANGPTL4, ANXA8, AP1M1, APBB2, APOA4, AQP3, ARMCX2, ARNT, ARSJ, ASCC1, ASPN, ATF4, ATG9B, AUH, AXL, BAG3, BBS7, BCAS2, BCL6, BCR, BHLHE40, BHLHE41, BIRC2, BMP7, BTG1, BTG2, BTG3, C1QTNF3, C4A, C5, CA9, CACNB2, CAMK1D, CAV1, CCDC28A, CCDC47, CCL19, CCL2, CCL3L1, CCN1, CCN2, CCND2, CD109, CD14, CD46, CD59, CD9, CDA, CDO1, CHI3L1, CHRDL1, CHST10, CILP, CLDN10, CLDN14, CLDN6, CLK2, CLK3, CLU, CNOT12, CNOT7, COL14A1, COL15A1, COL21A1, COL6A1, COL6A2, COL6A3, COPS2, CP, CPD, CPXM1, CSGALNACT2, CSNK1A1, CSPG4, CTDSP2, CTSF, CTSL, CXCL11, CXCL14, CXCL9, CYP24A1, DAB2, DDIT3, DDIT4, DDX39B, DESI2, DLL4, DNPEP, DRAM1, DST, DTWD1, DUSP1, DUSP10, DUSP5, ECM1, EFEMP1, EFNA1, EGLN1, EGR1, EHBP1L1, EHD2, EIF4EBP1, ELK3, EMP3, ENO2, ENPP1, ENTPD4, EPS8, ERO1A, FAM162A, FAM177A1, FAP, FDFT1, FERMT1, FGF2, FGF7, FN1, FOS, FOXO3, FOXP4, FRMD8, GADD45B, GALNT10, GAPDH, GBE1, GEM, GEMIN5, GFAP, GLS, GNB1L, GPNMB, GPRASP2, GPRASP3, GRAMD2B, GRB7, GRK5, GTF2F2, HAS3, HIF1A, HILPDA, HIVEP2, HK1, HMGA1, HMGCR, HSPA1A, ID2, IGF1, IGF2, IGFBP3, IGFBP5, IGFBP6, IL13RA1, IL16, IL4R, IL6, INSIG2, IRF6, ISG15, ITGA5, ITGA8, ITPKC, IVNS1ABP, JUNB, KAT2B, KCNQ5, KCTD9, KDM1B, KDM3A, KHDRBS3, KIFAP3, LBP, LDHA, LDLR, LGALS1, LGALS3, LIF, LIPG, LNX1, LRIG1, LRP1, LRP6, LRP8, LSAMP, LYVE1, MALL, MAMDC2, MAOA, MAP1B, MAP2, MAP2K1, MATN2, MBOAT7, MCAM, ME1, MEIS2, MFGE8, MICALL2, MLLT11, MLLT3, MMP1, MMP3, MOAP1, MPI, MRPL17, MSMO1, MT1A, MTMR11, MVP, MXI1, MYBPH, NAMPT, NANS, NEFH, NFIL3, NMB, NOCT, NPM2, NQO1, NR4A2, NSDHL, NUP54, OPTN, OSBPL10, P3H2, P4HA2, PARP6, PDE4B, PDK4, PDLIM1, PDLIM5, PDYN, PEG3, PENK, PER2, PGM1, PGM3, PGRMC1, PHLDA2, PKN3, PLAGL1, PLAU, PLCD1, PLEK2, PLIN2, PLOD1, PLP2, PLXDC2, POSTN, POU2F3, PPP4R4, PRAF2, PRDX4, PRKAA2, PRKCA, PROCR, PTGES, PTGS1, PTGS2, PTK7, PTPN2, PXDN, RAB34, RADIL, RASSF1, RBAK, RBPJ, RCAN1, RELA, RGCC, RGS1, RGS16, RHOJ, RMND5A, RORA, RORC, RPUSD3, S100A14, S100A16, S100A6, SAMD4A, SAV1, SCAF8, SCD, SCPEP1, SDC4, SELE, SERPINE1, SERPINE2, SESTD1, SFRP2, SFXN1, SGCD, SH3YL1, SIAH2, SIK3, SIX4, SLC11A1, SLC16A3, SLC1A1, SLC25A27, SLC26A11, SLC2A3, SLC35A3, SLC35E1, SLC39A14, SLC41A1, SLC7A1, SMAD1, SMAD3, SMOX, SMTN, SNX1, SOCS1, SOD2, SPATA24, SQLE, SREBF2, SRSF12, ST3GAL3, ST6GAL1, STAT3, STC1, STMN2, STX6, SULF2, SYS1, TACC2, TBC1D15, TEAD4, TFB1M, TGFB2, TGFBI, TGFBR1, TGIF1, THBD, THBS3, THY1, TIAM2, TIMP3, TINAGL1, TIPARP, TLK1, TMEM26, TMEM38B, TMEM39A, TNC, TNFRSF12A, TNNI2, TOR1AIP2, TRH, TRIM36, TRPM7, TSC22D2, TSHZ2, TSPO, TUFT1, UAP1, UCHL1, USP53, VAPB, VEGFA, VGLL3, VMO1, VWA1, WLS, WSB1, XPO1, ZC3H7A, ZDHHC9, ZNF385D, ZNF395, ZNF608, ZNF667, ZRSR2
Column: pone.0153174.s002.xls-24-hours_txt-Unnamed_2
Caption: less than 0.05, were considered statistically significant and differentially expressed between normal and osteonecrosis (**S1 Table**)  Affymetrix probe ID, Fold increase in osteonecrosis compared to normal, Gene symbols, Gene ID and Ensemble ID, for the differential expressed genes in the immature articular cartilage are shown following ischemic osteonecrosis of the femoral head.(XLS)  Click here for additional data file

Genes (7): CCL2, FGF2, FN1, HIF1A, IL6, ITGA5, VEGFA
Column: pone.0153174.s003.docx-0-Porcine_gene
Caption: The sequence information for the specific primers used in this study is shown in **S2 Table**  List of primers and primer sequences used for qRTPCR validation of the upregulation of the index genes in the microarray analysis(DOCX)  Click here for additional data file

Paper: PMC4821627
